Paper: PMC4915531
Gene lists read by software from the paper's tables and supplementary files (Rummagene). Names were converted to human gene symbols, whatever the organism studied; row order is not kept.

Column: EM-57-350-s004.xlsx-Supp_Table_3-SUPPLEMENTARY_TABLE_3
Caption: Supporting Information  Click here for additional data file
Genes (49): ALAS2 ARL4D ARRDC2 CA14 CAB39L CLDN2 DRC7 EFHC1 ENPP2 EPHA7 F5 FHAD1 FOLR1 FREM1 FZD4 GMNC HMGCS2 INMT KCNE2 KCNJ13 LBP LMX1A OTX2 PLA2G5 PLIN4 RNF152 RXRG SEMA5A SFRP5 SGK1 SGK2 SH3D19 SLC12A2 SLC16A12 SLC66A3 SLC7A3 SLCO1A2 SPAG16 ST6GALNAC2 STEAP2 STRA6 SULF1 TACR3 TEKT1 TMEM184A TMPRSS11A TRPM3 TRPV4 WFDC2
